Paper: PMC4672734
Source: Rummagene, which extracts columns of genes from supplementary tables. Genes are given as human symbols even where the study used another organism, and not in the table's order.

Column: v1.xml-Table_3-Gene_Symbol
Genes (20): CR2, MS4A2, ABCA7, CNN2, ADAM10, PICALM, HLA-DRB5, CLU, PSMC3, PSMC6, AP4M1, HLA-DRB1, BIN1, POLR2E, SUPT4H1, HLA-DQB1, INPP5D, HLA-DQA1, CR1, TAF6
